Paper: PMC7093549 (part 2 of 6)
Gene lists read by software from the paper's tables and supplementary files (Rummagene). Names were converted to human gene symbols, whatever the organism studied; row order is not kept.

Column: 41598_2020_62279_MOESM2_ESM.xlsx-ST25-Unnamed_2
Caption: Supplementary Dataset
Genes (397): AAK1, ABL1, ABL2, ABR, ACTR2, ACVR1, ACVR1B, ACVR1C, ADCK1, ADCK2, ADCK5, AKT1, AKT2, AKT3, ALK, AMHR2, ARAF, ATM, ATR, AURKB, AURKC, AXL, BAZ1A, BAZ1B, BCKDK, BCR, BLK, BLVRA, BMP2K, BMPR1A, BMPR1B, BMPR2, BMX, BRAF, BRD2, BRD3, BRD4, BRDT, BRSK1, BRSK2, BTK, BUB1, BUB1B, CAMKV, CASK, CDC42BPG, CDC7, CDK10, CDK12, CDK14, CDK15, CDK16, CDK17, CDK18, CDK19, CDK2, CDK20, CDK3, CDK4, CDK5, CDK6, CDK7, CDK8, CDK9, CDKL1, CDKL2, CDKL3, CDKL4, CDKL5, CHEK1, CHEK2, CILK1, CIT, CLK1, CLK2, CLK3, CLK4, COQ8A, COQ8B, CSF1R, CSK, CSNK1A1, CSNK1G2, DAPK1, DAPK2, DAPK3, DCLK1, DCLK2, DCLK3, DDR1, DDR2, DYRK1A, DYRK1B, DYRK2, DYRK3, DYRK4, EGFR, EIF2AK1, EIF2AK2, EIF2AK3, EIF2AK4, ERN1, FAM20A, FAM20B, FAM20C, FASTK, FER, FES, FGFR1, FGFR2, FGFR3, FGFR4, FGR, FLT1, FLT3, FLT4, FRK, FYN, GAK, GASK1A, GASK1B, GCK, GRK1, GRK2, GRK3, GRK4, GRK5, GRK6, GSK3A, GSK3B, GTF2F1, GUCY2C, GUCY2D, GUCY2F, HCK, HIPK1, HIPK2, HIPK3, HIPK4, HUNK, IGF1R, ILK, INSR, INSRR, IRAK1, IRAK2, IRAK3, IRAK4, ITK, JAK1, JAK2, JAK3, KDR, KIT, KSR1, KSR2, LATS1, LATS2, LCK, LIMK1, LIMK2, LMTK1, LMTK2, LMTK3, LRRK1, LRRK2, LTK, LYN, MAK, MAP2K1, MAP2K2, MAP2K3, MAP2K4, MAP2K5, MAP2K6, MAP2K7, MAP3K1, MAP3K10, MAP3K11, MAP3K13, MAP3K2, MAP3K20, MAP3K21, MAP3K3, MAP3K4, MAP3K5, MAP3K6, MAP3K7, MAP3K9, MAP4K1, MAP4K4, MAP4K5, MAPK10, MAPK8, MAPK9, MAPKAPK2, MAPKAPK3, MAPKAPK5, MARK1, MARK2, MARK3, MARK4, MAST1, MAST2, MAST3, MAST4, MASTL, MATK, MELK, MERTK, MET, MINK1, MKNK1, MKNK2, MLKL, MOK, MOS, MST1, MST1R, MTOR, MUSK, MYLK, MYLK2, MYLK3, MYLK4, MYO3A, MYO3B, MYT1, NEK1, NEK10, NEK11, NEK2, NEK3, NEK4, NEK5, NEK6, NEK7, NEK8, NEK9, NIM1K, NLK, NME3, NME4, NME5, NME6, NME8, NME9, NPR1, NPR2, NRBP1, NRBP2, NRK, NTRK1, NTRK2, NTRK3, OSR1, PAK1, PAK2, PAK3, PAK4, PAK5, PAK6, PAN3, PASK, PBK, PDIK1L, PDK1, PDK2, PIK3R4, PIM1, PIM2, PIM3, PINK1, PKD1, PKD2, PKN1, PKN2, PKN3, PLK1, PLK2, PLK3, PLK4, PNCK, PRKAA1, PRKAA2, PRKACG, PRKDC, PRKG1, PRKG2, PRKX, PSKH1, PSKH2, PTK2, PTK2B, PTK6, PTK7, RAF1, RET, RIOK1, RIOK2, RIOK3, RIPK1, RIPK2, RIPK3, RIPK4, ROCK1, ROCK2, ROR1, ROR2, ROS1, RPS6KA1, RPS6KA2, RPS6KA3, RPS6KA4, RPS6KA5, RPS6KA6, RPS6KB2, RPS6KC1, RPS6KL1, RYK, SBK1, SCYL1, SCYL2, SCYL3, SGK1, SGK2, SGK3, SIK2, SIK3, SLK, SMG1, SNRK, SPEG, SRC, SRM, SRPK1, SRPK2, SRPK3, STK10, STK11, STK17A, STK17B, STK24, STK25, STK26, STK3, STK32A, STK32B, STK32C, STK33, STK35, STK38L, STK40, STKLD1, STYK1, SYK, TAF1, TAF1L, TAOK2, TBCK, TBK1, TEC, TEK, TESK1, TESK2, TEX14, TIE1, TLK1, TLK2, TNIK, TNK1, TNK2, TP53RK, TRIM66, TRRAP, TSSK1B, TSSK2, TSSK3, TSSK4, TSSK6, TTBK1, TTBK2, TTK, TTN, TXK, TYK2, TYRO3, UHMK1, ULK1, ULK2, ULK3, ULK4, VRK1, VRK2, VRK3, WHR1, ZAP70

Column: 41598_2020_62279_MOESM2_ESM.xlsx-ST25-Unnamed_3
Caption: Supplementary Dataset
Genes (437): A1CF, ABCA5, ABHD10, ABHD3, ABHD5, ADA, ADGRG6, AGFG2, AHI1, AMACR, ANKRD36B, ANKRD46, ANP32E, AP2B1, APOBEC3B, ARHGAP11A, ARHGAP19, ARL4A, ARL6IP1, ASCC2, ASF1B, ASPH, ASPM, ATAD2, ATAD5, ATF7IP, ATN1, ATP6V1A, AUNIP, AURKA, AURKB, BARD1, BBX, BCLAF1, BIRC3, BIRC5, BLM, BPTF, BRCA1, BRD4, BRD8, BRIP1, BTG1, BTN3A2, BUB1, BUB1B, BUB3, C1GALT1, CABYR, CALM3, CASP2, CASP6, CASP8AP2, CCDC15, CCK, CCN2, CCNA2, CCNB1, CCNB2, CCNE1, CCNE2, CCNF, CDC20, CDC25A, CDC25B, CDC25C, CDC42EP4, CDC45, CDC6, CDC7, CDCA3, CDCA4, CDCA8, CDK19, CDK2, CDK4, CDK5RAP2, CDKN1B, CDKN2C, CDKN2D, CENPA, CENPE, CENPF, CENPM, CENPN, CENPQ, CENPU, CEP350, CEP55, CHAF1A, CHAF1B, CHEK2, CIT, CIZ1, CKAP2, CKAP5, CKS1B, CKS2, CLK4, CLSPN, CNNM3, CSE1L, CTPS1, DCAF7, DCLRE1A, DCLRE1B, DCLRE1C, DCTPP1, DDX11, DDX39A, DEPDC1, DHFR, DHX9, DLGAP5, DNA2, DNAJB9, DNAJC13, DNAJC3, DNMT3B, DONSON, DSCC1, DST, DTL, DTYMK, E2F1, E2F5, E2F8, EAF2, ECT2, EFHC1, EMX2, EPOR, ESPL1, ETV1, ETV5, EVI2A, EXO1, EXOSC9, EZH2, FAF1, FANCA, FANCG, FANCL, FBXO11, FBXO31, FBXO5, FEN1, FGFR3, FN3KRP, FOSL2, FOXM1, FYN, FZR1, GABBR2, GAS2L1, GATA2, GCLC, GCLM, GGA3, GINS2, GIT2, GLE1, GLI3, GMNN, GOT1, GPSM2, GTSE1, H1-0, H1-2, H2AC18, H2AX, H2AZ2, H4C14, H4C3, HAT1, HAUS3, HAUS5, HELLS, HIRIP3, HMG20B, HMGB2, HMGB3, HMMR, HNRNPUL1, HOXA9, HSPB8, HYOU1, ICMT, IFT25, IFT74, IGF1R, IL7R, IMPA2, ING2, INTS7, ITGB3BP, IVNS1ABP, JADE2, JPT1, KCNJ8, KEAP1, KHDC4, KIAA0586, KIF11, KIF14, KIF15, KIF18A, KIF20B, KIF22, KIF23, KIF2C, KIF4A, KIFC1, KLF11, KLHL23, KPNA2, KRT19, KRT7, LARP1, LBR, LCMT2, LMNB1, LMNB2, LPP, LRP8, LRRC17, LRRFIP2, LUC7L3, MAD1L1, MAD2L1, MAN1A2, MAP3K6, MBNL2, MC4R, MCAM, MCM10, MCM2, MCM3, MCM4, MCM5, MCM6, MCM7, MELK, MEPCE, MET, MIS18A, MIS18BP1, MKI67, MLH3, MMP10, MMP16, MPHOSPH9, MRE11, MRPS16, MRS2, MSH2, MSH5, MSH6, MTHFD1, MYBL1, MYO19, NASP, NCAPD3, NCAPG2, NCAPH, NDC1, NDC80, NDE1, NEDD9, NEIL3, NEK2, NFE2L2, NFYB, NPAT, NR1D1, NR2F1, NSD2, NUP37, NUP62, NUSAP1, OARD1, OIP5, OLFML2B, OPCML, ORC1, ORC3, ORC6, PAQR4, PARP2, PASK, PBK, PCDH7, PCF11, PCLAF, PCNA, PDIA4, PEG10, PER2, PEX13, PHIP, PIMREG, PITPNC1, PKMYT1, PLAU, PLK1, PLK4, POLD3, POLE, POLE2, POLQ, PPP1R10, PRC1, PRIM1, PRIM2, PRKD1, PRKD2, PRPS2, PRUNE2, PSIP1, PSRC1, PTGFR, PTTG1, RAB23, RAB27A, RABGAP1, RACGAP1, RAD1, RAD21, RAD51AP1, RAD51B, RAD51C, RAD54B, RAD54L, RANGAP1, RBBP6, RBBP8, RBL1, RBM5, RBMXL2, RECQL4, REEP4, RFC2, RFC3, RFC4, RFC5, RGS7, RHOBTB3, RMI1, RNASEH2A, RO60, RPA2, RPL39L, RPS6KA5, RRM1, RRM2, RSBN1, RUSC1, SAP30, SAXO6, SCAPER, SDC1, SDF2L1, SEPHS1, SFPQ, SHCBP1, SKA1, SKP2, SLBP, SLC24A1, SLC25A36, SLC25A40, SLC38A2, SLC43A3, SLC7A11, SLF2, SMAD3, SMC3, SMC4, SMTN, SNN, SNRNP25, SP1, SPA17, SPAG5, SRGAP2, SRSF3, SRSF6, SRSF7, SSX2IP, STAT1, STC2, STK17B, SUCLG2, SUPT16H, SUV39H1, TACC3, TBC1D31, TDP1, TFDP1, TGFBR3, TIMELESS, TM4SF1, TMCC1, TMEM47, TMPO, TNFRSF10D, TOP2A, TOPBP1, TPX2, TREX1, TRIM13, TRIP13, TRMT1L, TROAP, TTK, TTLL7, TUBA4A, TUBB, TUBD1, TUBGCP3, TXNRD1, UBE2C, UBE2S, UBR7, UNG, USP1, USP13, VANGL1, WDHD1, WDR76, WEE1, XPO1, XRCC4, YEATS4, ZC3H4, ZNF250, ZWILCH

Column: 41598_2020_62279_MOESM2_ESM.xlsx-ST25-Unnamed_4
Caption: Supplementary Dataset
Genes (119): ALKBH2, ALKBH3, APEX1, APEX2, APLF, ATM, ATR, BRCA1, BRCA2, BRIP1, CCNH, CDK7, CETN2, CHEK1, CHEK2, DCLRE1C, DDB1, DDB2, DMC1, EME1, ERCC1, ERCC2, ERCC3, ERCC4, ERCC5, ERCC6, ERCC8, EXO1, FAAP20, FAAP24, FAN1, FANCA, FANCB, FANCC, FANCD2, FANCE, FANCF, FANCG, FANCI, FANCL, FANCM, FEN1, GEN1, GTF2H1, GTF2H2, GTF2H3, GTF2H4, GTF2H5, LIG1, LIG3, MBD4, MGMT, MLH1, MLH3, MMS19, MNAT1, MPG, MRE11, MSH2, MSH3, MSH4, MSH5, MSH6, MUS81, MUTYH, NBN, NEIL1, NEIL2, NEIL3, NHEJ1, NTHL1, OGG1, PALB2, PARP1, PARP2, PARP3, PCNA, PMS1, PMS2, PNKP, POLD1, POLE, PRKDC, RAD23A, RAD23B, RAD50, RAD51, RAD51B, RAD51C, RAD51D, RAD52, RAD54B, RAD54L, RBBP8, RFC1, RFC2, RFC3, RFC4, RFC5, RPA1, RPA2, RPA3, RPA4, SLX1A, SLX1B, SLX4, SMUG1, TDG, UNG, UVSSA, XAB2, XPA, XPC, XRCC1, XRCC2, XRCC3, XRCC4, XRCC5, XRCC6

Column: 41598_2020_62279_MOESM2_ESM.xlsx-ST25-Unnamed_5
Caption: Supplementary Dataset
Genes (170): ACTG1, ACTL6B, ACVR1B, ADAMTS6, AFDN, AFF2, AGTR2, AKT1, AKT2, APC, AQP12A, ARHGAP35, ARID1A, ARID1B, ARID2, ASXL1, ATAD2, ATM, ATR, ATRX, AXIN1, BAP1, BCOR, BRAF, BRCA1, BRCA2, BRIP1, BUB1B, CASP8, CASZ1, CBFB, CBLB, CCND1, CCND3, CCNE1, CCNI, CDH1, CDK6, CDKN1B, CDKN2A, CDKN2B, CHEK2, CIC, CLEC19A, CNOT3, CREBBP, CTCF, CTNNA1, CTSS, CUX1, DCAF4L2, DCTD, DNMT3A, ECT2L, EGFR, EP300, ERBB2, ERBB3, ERCC4, ESR1, EXOC2, EXT2, FBXO32, FBXW7, FGFR2, FOXA1, FOXO3, FOXP1, FRMPD2, GAL3ST1, GATA3, GNAS, GPR32, GPRIN2, GPS2, GRIA2, H3C2, HLA-DRB1, HRAS, HRNR, IGF1R, IRAK4, IRS4, ITCH, KCNN3, KDM6A, KMT2A, KMT2C, KMT2D, KRAS, LGALS1, LRIG2, MAP2K4, MAP3K1, MAP3K13, MDM2, MED23, MEN1, MLH1, MSH2, MST1, MYB, MYC, NADK, NBL1, NCOA3, NCOR1, NEK2, NF1, NF2, NOTCH1, NOTCH2, NRAS, NTRK3, OR2D2, OR6A2, OR9A2, PALB2, PARP4, PAX2, PBRM1, PDGFRA, PHF6, PIK3C3, PIK3CA, PIK3R1, PMS2, POLR1G, PPM1L, PRDM1, PREX2, PTEN, PTGFR, PTPN22, PTPRD, RAB42, RB1, RBMX, RET, RHBG, RHOA, RO60, RPGR, RUNX1, RYR2, SEPTIN9, SETD2, SF3B1, SMAD3, SMAD4, SMARCA4, SMARCD1, SPEN, STAG2, STK11, TBL1XR1, TBX3, TCP11, TET2, TP53, TRAF5, USH2A, USP9X, VMA12, XBP1, ZFP36L1, ZMYM3, ZNF217, ZNF28, ZNF362

Column: 41598_2020_62279_MOESM2_ESM.xlsx-ST25-Unnamed_6
Caption: Supplementary Dataset
Genes (1288): A1CF, AARS1, AATF, ABCE1, ABCF1, ABT1, ACAA2, ACAT1, ACIN1, ACO1, ACO2, ACTN4, ADAR, ADARB1, ADARB2, ADD1, ADD3, ADK, AFDN, AFF4, AFP, AGO1, AGO2, AGO3, AHCYL2, AHNAK, AIMP1, AKAP1, AKAP17A, AKAP8, AKAP8L, ALDH18A1, ALDH7A1, ALDOA, ALDOC, ALG13, ALKBH5, ALYREF, ANK3, ANKHD1, ANKRD17, ANP32A, ANP32B, ANXA11, ANXA2, ANXA7, APEH, APEX1, API5, APOB, APOBEC3B, APOBEC3C, APOBEC3F, AQR, ARCN1, ARF1, ARHGEF1, ARHGEF2, ARL6IP4, ARPC1B, ASCC3, ASS1, ATP1A1, ATP2A2, ATXN2, ATXN2L, BAG4, BASP1, BAZ1B, BCCIP, BCLAF1, BICC1, BLTP2, BMS1, BOP1, BRD2, BRIX1, BST2, BTF3, BUD13, BUD23, BYSL, BZW1, BZW2, C12orf43, C14orf93, C1orf35, C2orf15, C4BPA, CACYBP, CADM1, CALD1, CALR, CAND1, CANX, CAPRIN1, CARHSP1, CASC3, CAST, CAT, CAVIN1, CCAR1, CCAR2, CCDC47, CCT2, CCT3, CCT4, CCT6A, CD44, CDC40, CDC42EP4, CDC5L, CDK11B, CDK13, CDKN2A, CDV3, CEBPZ, CELF1, CELF2, CEP43, CFAP20, CFAP65, CFL1, CGN, CHCHD1, CHCHD3, CHD2, CHD3, CHERP, CHGA, CHMP4B, CHTOP, CIRBP, CISD1, CKAP4, CLASP2, CLK3, CLNS1A, CLTC, CMSS1, CNBP, CNDP2, CNN1, CNN2, CNN3, CNOT1, CNOT12, CNOT4, CNOT9, COL14A1, COPB1, COPG1, CORO1A, CPEB2, CPEB3, CPEB4, CPLX2, CPNE3, CPSF4, CPSF7, CRKL, CRNKL1, CRYAB, CS, CSDE1, CSE1L, CSNK1E, CSRP1, CSTB, CSTF1, CSTF2, CSTF2T, CSTF3, CTNND1, CTTN, CWC15, CXXC5, CYCS, DAP3, DARS1, DARS2, DAZAP1, DBI, DBNL, DBR1, DBT, DCAF13, DCLRE1C, DCN, DCTN2, DDX1, DDX10, DDX17, DDX18, DDX19A, DDX21, DDX23, DDX24, DDX27, DDX28, DDX31, DDX39A, DDX39B, DDX3X, DDX41, DDX42, DDX43, DDX46, DDX47, DDX49, DDX5, DDX50, DDX51, DDX52, DDX54, DDX55, DDX56, DDX6, DDX60L, DEK, DHCR7, DHX15, DHX16, DHX29, DHX30, DHX33, DHX34, DHX36, DHX38, DHX57, DHX8, DHX9, DIAPH1, DIDO1, DIMT1, DKC1, DLAT, DLD, DMGDH, DNAJA1, DNAJB12, DNAJC1, DNAJC2, DNAJC21, DNM1, DNTTIP2, DRC9, DROSHA, DSP, DST, DUS3L, DUSP11, DUSP14, DUSP9, DUT, DYNC1H1, DYNC1I2, DYNC1LI1, DYNC2H1, DZIP3, EBNA1BP2, EBP, EDC4, EDF1, EEF1A1, EEF1G, EEF2, EFTUD2, EIF1, EIF1AX, EIF1B, EIF2AK2, EIF2D, EIF2S1, EIF2S2, EIF3A, EIF3B, EIF3C, EIF3D, EIF3E, EIF3G, EIF3H, EIF3I, EIF3J, EIF3L, EIF4A1, EIF4A2, EIF4A3, EIF4B, EIF4E, EIF4E2, EIF4ENIF1, EIF4G1, EIF4G2, EIF4G3, EIF4H, EIF5, EIF5A, EIF5B, ELAC2, ELAPOR1, ELAVL1, ELAVL2, ELAVL3, ELOF1, EMG1, EML4, ENO1, ENSA, EPB41, EPB41L2, EPPK1, EPRS1, EPS8L3, ERAL1, ERH, ERI3, ERP29, ESF1, ESRP2, ETF1, EWSR1, EXOSC10, EXOSC2, EXOSC6, EXOSC9, EZR, F11R, FADS2, FAM120A, FAM120C, FAM133B, FAM32A, FAM50A, FARSA, FARSB, FASN, FASTKD1, FASTKD2, FASTKD3, FASTKD4, FASTKD5, FAU, FBL, FBN1, FBRSL1, FDPS, FEN1, FIP1L1, FKBP1A, FKBP2, FKBP3, FKBP4, FLNB, FMR1, FN1, FNDC3A, FNDC3B, FRG1, FSAF1, FSCN1, FTSJ3, FUBP1, FUBP3, FUS, FXR1, FXR2, FYTTD1, G3BP1, G3BP2, GANAB, GAR1, GAS2, GCN1, GDI2, GEMIN5, GFM1, GGCT, GIGYF2, GLRX3, GMPR2, GNE, GNL2, GNL3, GNL3L, GOLGA4, GOLGB1, GOT2, GP2, GPATCH4, GPR161, GRB2, GRN, GRSF1, GRWD1, GSPT1, GSPT2, GSTP1, GTF2E2, GTF2F1, GTPBP1, GTPBP10, GTPBP4, H1-0, H1-10, H1-2, H1-3, H1-4, H1-5, H4C1, H4C12, H4C13, H4C15, H4C2, H4C4, H4C5, H4C6, H4C8, HADH, HADHB, HARS2, HDAC2, HDGF, HDLBP, HEATR1, HEATR6, HELZ, HELZ2, HERC5, HIBADH, HLA-A, HLTF, HMGA1, HMGB1, HMGB2, HMGB3, HMGN2, HMGN5, HNRNPA0, HNRNPA1, HNRNPA1L2, HNRNPA2B1, HNRNPA3, HNRNPAB, HNRNPC, HNRNPCL1, HNRNPD, HNRNPDL, HNRNPF, HNRNPH1, HNRNPH2, HNRNPH3, HNRNPK, HNRNPL, HNRNPLL, HNRNPM, HNRNPR, HNRNPU, HNRNPUL1, HNRNPUL2, HOOK1, HOXB6, HSD17B10, HSP90AA1, HSP90AB1, HSP90B1, HSPA1A, HSPA1B, HSPA5, HSPA8, HSPA9, HSPB1, HSPD1, HSPE1, HTATSF1, HUWE1, IBA57, IDH1, IDH2, IFI16, IFIT2, IGF2BP1, IGF2BP2, IGF2BP3, ILF2, ILF3, IMMT, IMP3, IPO4, IPO5, IREB2, ISY1, JUN, KCTD12, KDM5A, KHDRBS1, KHDRBS3, KHSRP, KIF1C, KMT2C, KPNA2, KPNB1, KRI1, KRR1, KRT18, KTN1, KYAT3, LAMA2, LARP1, LARP1B, LARP4, LARP4B, LARP7, LAS1L, LASP1, LBR, LDHA, LDHB, LEPR, LGALS1, LGALS3, LIMA1, LIN28B, LIN7C, LMNA, LRP1, LRPPRC, LRRC47, LRRC59, LSM1, LSM14A, LSM14B, LSM2, LSM3, LSM4, LSM6, LTA4H, LUC7L, LUC7L2, LUC7L3, LYAR, MACF1, MACROH2A1, MAGOH, MAGOHB, MAK16, MANF, MAP1B, MAP2, MAP3K20, MAP4, MAPRE1, MAPT, MARF1, MARK2, MAT1A, MAT2A, MATR3, MAZ, MBNL1, MBNL2, MBNL3, MCAT, MDC1, MDH1, MDH2, MECP2, MEPCE, METAP2, METTL16, MEX3B, MEX3C, MEX3D, MFAP1, MGST1, MKRN1, MKRN2, MKRN3, MMAA, MOV10, MPHOSPH10, MRM1, MRM3, MRPL1, MRPL10, MRPL11, MRPL13, MRPL15, MRPL16, MRPL19, MRPL2, MRPL20, MRPL21, MRPL22, MRPL24, MRPL28, MRPL3, MRPL32, MRPL34, MRPL37, MRPL39, MRPL4, MRPL40, MRPL42, MRPL43, MRPL44, MRPL45, MRPL51, MRPL57, MRPL9, MRPS10, MRPS11, MRPS12, MRPS14, MRPS15, MRPS18A, MRPS18C, MRPS21, MRPS23, MRPS24, MRPS26, MRPS28, MRPS31, MRPS35, MRPS5, MRPS7, MRPS9, MRTO4, MSI1, MSI2, MSN, MTDH, MTERF1, MTHFD1, MTHFSD, MTIF2, MTO1, MTPAP, MYBBP1A, MYEF2, MYH14, MYH9, MYO18A, MYO5A, NAA15, NAA50, NAF1, NAP1L4, NARS1, NAT10, NBPF10, NCBP1, NCBP2, NCBP3, NCOA5, NDRG1, NDRG2, NDRG4, NDUFS6, NDUFV3, NELFE, NFX1, NHP2, NIFK, NIP7, NKAP, NKRF, NKTR, NLRP11, NMD3, NME1, NMT1, NOA1, NOC2L, NOC4L, NOL11, NOL6, NOL7, NOL8, NOLC1, NOM1, NONO, NOP16, NOP2, NOP53, NOP56, NOP58, NOP9, NOSIP, NOVA1, NOVA2, NPM1, NPM3, NQO1, NSA2, NSF, NSFL1C, NSRP1, NSUN2, NSUN5, NTPCR, NUCKS1, NUCLEOLIN, NUDT21, NUFIP2, NUSAP1, NVL, NXF1, OASL, OGN, OLA1, OTUD4, P2RX7, P4HB, PA2G4, PABPC1, PABPC1L, PABPC4, PABPN1, PAFAH1B3, PAICS, PAIP1, PARK7, PARN, PARP1, PARP12, PATL1, PATZ1, PAWR, PC, PCBP1, PCBP2, PCBP3, PCBP4, PCDH20, PCNP, PCSK9, PDAP1, PDCD11, PDCD6IP, PDIA2, PDIA3, PDIA4, PDLIM5, PEBP1, PEF1, PELP1, PES1, PFN1, PGRMC1, PHF10, PHF3, PHF5A, PHF6, PHGDH, PIN4, PKM, PKN2, PLA2G1B, PLEC, PMS1, PNISR, PNN, PNO1, PNPT1, POLDIP3, POLR1G, POLR2A, POLR2B, POLRMT, POP1, POP7, POU5F1, PPAN, PPHLN1, PPIA, PPIB, PPID, PPIE, PPIF, PPIG, PPIL4, PPP1CC, PPP1R10, PPRC1, PRDX1, PRDX3, PRKAR2A, PRKDC, PRKRA, PRMT1, PRP4K, PRPF3, PRPF31, PRPF38A, PRPF38B, PRPF6, PRPF8, PRR3, PRRC2C, PSIP1, PSMA4, PSMB1, PSMC1, PSMC2, PSMD4, PSPC1, PTBP1, PTBP2, PTCD1, PTCD2, PTCD3, PTDSS1, PTMA, PTPN1, PTPN12, PTRH1, PUF60, PUM1, PUM2, PUM3, PURA, PURB, PURG, PUS1, PUS7, PWP2, PYM1, QKI, R3HDM1, R3HDM2, RACK1, RALY, RALYL, RAN, RANBP2, RARS2, RAVER1, RAVER2, RBBP5, RBBP6, RBFOX2, RBM10, RBM12, RBM12B, RBM14, RBM14-RBM4, RBM15, RBM15B, RBM19, RBM22, RBM23, RBM24, RBM25, RBM26, RBM28, RBM3, RBM33, RBM34, RBM38, RBM39, RBM4, RBM42, RBM45, RBM47, RBM4B, RBM5, RBM6, RBM7, RBMS1, RBMS2, RBMS3, RBMX, RBMX2, RBMXL1, RBPMS, RC3H1, RC3H2, RCC1L, RCC2, RDX, REPIN1, REXO4, RIDA, RIF1, RIMS1, RNF10, RNH1, RNPS1, ROCK2, ROR2, RP9, RPF1, RPF2, RPGR, RPL10, RPL10A, RPL11, RPL12, RPL13, RPL13A, RPL14, RPL15, RPL17-C18orf32, RPL18, RPL18A, RPL19, RPL21, RPL22, RPL23, RPL23A, RPL24, RPL26, RPL27, RPL27A, RPL28, RPL29, RPL3, RPL30, RPL31, RPL32, RPL35, RPL35A, RPL36, RPL36A, RPL37, RPL37A, RPL38, RPL4, RPL5, RPL6, RPL7, RPL7A, RPL7L1, RPL8, RPLP0, RPLP2, RPN1, RPP25, RPP30, RPRD1B, RPRD2, RPS10, RPS11, RPS12, RPS13, RPS14, RPS15, RPS15A, RPS16, RPS17, RPS18, RPS19, RPS2, RPS20, RPS21, RPS23, RPS24, RPS25, RPS26, RPS27, RPS27A, RPS27L, RPS28, RPS3, RPS3A, RPS4X, RPS5, RPS6, RPS7, RPS8, RPS9, RPSA, RPUSD4, RRBP1, RRP12, RRP1B, RRP36, RRP7A, RRP8, RRP9, RRS1, RSL1D1, RSL24D1, RSRC2, RTCA, RTCB, RTF1, RTN4, RWDD4, S100A16, S100A4, S100A9, SAFB, SAFB2, SAMD4A, SAMD4B, SAMSN1, SAP18, SAP30BP, SARNP, SART1, SART3, SBDS, SCAF11, SCAF4, SCAF8, SCAMP2, SCAMP3, SCG3, SDAD1, SEC23IP, SEC31A, SEC61A1, SEC61B, SEC62, SEC63, SECISBP2L, SELENOH, SEPTIN11, SEPTIN7, SERBP1, SERPINH1, SF1, SF3A1, SF3A2, SF3A3, SF3B1, SF3B2, SF3B4, SF3B6, SFPQ, SLBP, SLC16A3, SLC25A11, SLC25A48, SLC25A5, SLC3A2, SLIRP, SLTM, SMC1A, SMG1, SMNDC1, SND1, SNIP1, SNRNP200, SNRNP40, SNRNP70, SNRPA, SNRPA1, SNRPB, SNRPC, SNRPD1, SNRPD2, SNRPD3, SNRPF, SNRPG, SNTB1, SNTB2, SNU13, SNW1, SON, SORBS1, SORBS2, SPAG9, SPATS2, SPATS2L, SPEN, SPOUT1, SPTAN1, SPTBN1, SPTBN5, SRBD1, SREK1, SRFBP1, SRP14, SRP19, SRP54, SRP68, SRP72, SRPK1, SRPK2, SRPRA, SRPRB, SRRM1, SRRM2, SRRT, SRSF1, SRSF10, SRSF11, SRSF12, SRSF2, SRSF3, SRSF4, SRSF5, SRSF6, SRSF7, SRSF8, SRSF9, SSB, SSBP1, SSR1, SSRP1, ST13, STAU1, STK10, STRAP, STRBP, STX18, STX7, STXBP1, SUB1, SUCLG1, SUCO, SUGP1, SUGP2, SUMO1, SUMO2, SUPT16H, SUPT5H, SUPT6H, SUPV3L1, SURF6, SYF2, SYNCRIP, SYNE1, SYNE2, TACO1, TAF15, TAGLN, TAGLN2, TARDBP, TARS1, TBCA, TBL2, TBL3, TCEA1, TCERG1, TCF20, TCOF1, TCP1, TDRD3, TECR, TEFM, TES, TFAM, TFB1M, TFB2M, TFRC, THRAP3, THUMPD1, TIA1, TIAL1, TKT, TLN1, TMA16, TMA7, TMED10, TMEM263, TMPO, TMSB4X, TNPO1, TNRC6A, TNRC6B, TNS1, TOP1, TOP2A, TPD52L2, TPR, TPT1, TPX2, TRA2A, TRA2B, TRAP1, TRIM25, TRIM28, TRIM56, TRIP6, TRMT1, TRMT10A, TRMT10C, TRMT1L, TRMT2A, TRMT6, TRNAU1AP, TRUB1, TRUB2, TSFM, TSLIG3A, TSNAX, TUFM, TWF2, TXN, TXNDC5, U2AF1, U2AF2, U2SURP, UBA1, UBAP2, UBAP2L, UBC, UBE2I, UBE2L3, UBE2M, UBE2N, UBE2O, UBFD1, UBQLN1, UBTF, UCHL5, UNK, UPF1, UPF3B, URB1, URB2, USO1, USP10, USP36, USP42, UTP11, UTP14A, UTP15, UTP18, UTP20, UTP3, UTP4, VCP, VIL1, VIM, VIRMA, WBP11, WDR3, WDR33, WDR36, WDR43, WDR46, WDR6, WDR75, XIRP1, XRCC5, XRCC6, XRN1, XRN2, YAP1, YARS2, YBX1, YBX2, YBX3, YTHDC2, YTHDF1, YWHAB, YWHAE, YWHAG, YWHAZ, ZC3H10, ZC3H11A, ZC3H13, ZC3H14, ZC3H15, ZC3H18, ZC3H7A, ZC3H7B, ZC3H8, ZC3HAV1, ZCCHC17, ZCCHC24, ZCCHC3, ZCCHC7, ZCCHC8, ZCRB1, ZFC3H1, ZFP36, ZFP36L1, ZFP36L2, ZFR, ZMAT3, ZNF106, ZNF207, ZNF326, ZNF385A, ZNF579, ZNF598, ZNF622, ZNF638, ZNF768, ZNFX1, ZRANB2, ZYX

Column: 41598_2020_62279_MOESM2_ESM.xlsx-ST25-Unnamed_7
Caption: Supplementary Dataset
Genes (239): A1CF, ABL1, ABL2, ACKR3, ACVR1, AFDN, AFF3, AFF4, AKT1, AKT2, AKT3, ALK, AR, ARAF, ARHGAP5, ATF1, BCL11A, BCL2, BCL2L12, BCL3, BCL6, BCL9, BIRC6, BRAF, BRD3, BRD4, CACNA1D, CALR, CARD11, CCND1, CCND2, CCND3, CCNE1, CCR4, CCR7, CD28, CD74, CD79A, CD79B, CDH17, CDK4, CDK6, CHD4, CHST11, CREB1, CREB3L2, CRLF2, CRTC1, CSF1R, CSF3R, CTNNA2, CTNNB1, CTNND2, CXCR4, CYSLTR2, DDIT3, DDR2, DDX5, DDX6, DEK, DGCR8, DNMT1, EGFR, ELK4, ERBB2, ERBB3, ERG, ETV1, ETV4, ETV5, EWSR1, FCGR2B, FCRL4, FEV, FGFR1, FGFR2, FGFR3, FGFR4, FLI1, FLT3, FLT4, FOXA1, FOXP1, FOXR1, FSTL3, GATA2, GLI1, GNA11, GNAQ, GNAS, GRM3, H3-3A, H3-3B, H3C2, HEY1, HIF1A, HIP1, HLF, HMGA1, HMGA2, HNRNPA2B1, HOXA13, HOXC11, HOXC13, HOXD11, HOXD13, HRAS, IDH1, IDH2, IKBKB, IL6ST, IL7R, JAK2, JAK3, JUN, KAT6A, KAT7, KCNJ5, KDM5A, KDR, KIT, KMT2A, KNSTRN, KRAS, LCK, LMO1, LMO2, LPP, LYL1, MAF, MAFB, MALT1, MAML2, MAP2K1, MAP2K2, MAPK1, MDM2, MDM4, MECOM, MET, MITF, MLLT10, MN1, MPL, MSI2, MTCP1, MTOR, MUC16, MUC4, MYB, MYC, MYCL, MYCN, MYD88, MYOD1, NCOA2, NFATC2, NR4A3, NRAS, NSD2, NSD3, NT5C2, NTRK3, NUP98, NUTM1, OLIG2, P2RY8, PAX3, PBX1, PDCD1LG2, PDGFB, PDGFRA, PDGFRB, PIK3CA, PIK3CB, PIM1, PLAG1, PLCG1, POU2AF1, POU5F1, PPM1D, PRDM16, PREX2, PRKACA, PSIP1, PTPN11, RAC1, RAF1, RAP1GDS1, RARA, REL, RET, ROS1, RSPO3, SALL4, SET, SETBP1, SF3B1, SGK1, SH3GL1, SIX1, SIX2, SKI, SMO, SND1, SOX2, SRC, SRSF2, SRSF3, SSX1, SSX2, SSX4, STAT3, STAT6, STIL, SYK, TAF15, TAL1, TAL2, TCF7L2, TCL1A, TEC, TFE3, TFEB, TLX1, TLX3, TNC, TNFRSF17, TRIM27, TRRAP, TSHR, U2AF1, USP6, USP8, WAS, WWTR1, XPO1, ZEB1, ZNF521

Column: 41598_2020_62279_MOESM2_ESM.xlsx-ST25-Unnamed_8
Caption: Supplementary Dataset
Genes (239): ABI1, ACVR1B, ACVR2A, AMER1, APC, ARHGAP26, ARHGEF10, ARHGEF10L, ARHGEF12, ARID1A, ARID1B, ARID2, ASXL1, ASXL2, ATM, ATP2B3, ATR, ATRX, AXIN1, AXIN2, B2M, BAP1, BARD1, BAX, BAZ1A, BCL10, BCOR, BLM, BRCA1, BRCA2, BRIP1, BTG1, BUB1B, CAMTA1, CARS1, CASP3, CASP8, CASP9, CBFA2T3, CBFB, CBLB, CCDC6, CCNB1IP1, CCNC, CD274, CDC73, CDH1, CDH10, CDH11, CDK12, CDKN1B, CDKN2A, CDKN2C, CDX2, CEBPA, CHD2, CHEK2, CIITA, CLTC, CLTCL1, CNBP, CNOT3, CNTNAP2, CPEB3, CREB3L1, CSMD3, CTCF, CUL3, CYLD, DDX10, DDX3X, DICER1, DNM2, DROSHA, EBF1, EED, EIF3E, ELF3, ELL, EP300, EPS15, ERCC2, ERCC3, ERCC4, ETNK1, ETV6, EXT1, EXT2, FANCA, FANCC, FANCD2, FANCE, FANCF, FANCG, FAS, FAT1, FAT4, FBLN2, FBXO11, FBXW7, FEN1, FH, FHIT, FLCN, FUS, GPC5, GRIN2A, HNF1A, ID3, IGF2BP2, IKZF1, KAT6B, KDM5C, KEAP1, KLF6, KMT2C, KNL1, LARP4B, LEPROTL1, LRIG3, LRP1B, LZTR1, MAX, MEN1, MGMT, MLF1, MLH1, MSH2, MSH6, MUTYH, MYH9, N4BP2, NAB2, NBN, NCOA4, NCOR1, NCOR2, NDRG1, NF1, NF2, NFKBIE, NRG1, NTHL1, PALB2, PATZ1, PBRM1, PER1, PHF6, PHOX2B, PIK3R1, PML, PMS2, POLD1, POLE, POLG, POT1, PPARG, PPP6C, PRDM1, PRDM2, PRF1, PTCH1, PTEN, PTPN13, PTPN6, PTPRB, PTPRC, PTPRD, PTPRK, PTPRT, RAD17, RAD51B, RANBP2, RB1, RBM10, RFWD3, RHOH, RMI2, RNF43, ROBO2, RPL10, RPL22, RPL5, RSPO2, SBDS, SDHA, SDHAF2, SDHB, SDHC, SDHD, SETD1B, SETD2, SFPQ, SFRP4, SH2B3, SIRPA, SLC34A2, SMAD2, SMAD3, SMAD4, SMARCA4, SMARCB1, SMARCD1, SMARCE1, SMC1A, SOCS1, SOX21, SOX9, SPEN, STAG1, STAG2, STK11, SUFU, TENT5C, TET2, TGFBR2, TMEM127, TNFAIP3, TNFRSF14, TPM3, TRAF7, TRIM33, TSC1, TSC2, UBR5, USP44, VHL, WIF1, WNK2, WRN, XPA, XPC, YWHAE, ZBTB16, ZFHX3, ZMYM3, ZNF331, ZNRF3, ZRSR2
